Paper: PMC12126124
Source: Rummagene, which extracts columns of genes from supplementary tables. Genes are given as human symbols even where the study used another organism, and not in the table's order.

Column: iovs-66-5-41_s003.pdf-0-Dysregulated
Genes (13): ACTG1 ACTN4 APOA1 APOA2 ASS1 CAPN1 CFL1 HPX KRT5 LTF PRDX1 S100A11 SOD1

Column: iovs-66-5-41_s004.pdf-0-Unnamed_0
Genes (5): APOA2 CAPN1 CFL1 LTF SOD1

Column: iovs-66-5-41_s004.pdf-1-Unnamed_1
Genes (5): APOA2 CAPN1 LTF PRDX1 SOD1
